Gene lists read by software from the paper's tables and supplementary files (Rummagene). Names were converted to human gene symbols, whatever the organism studied; row order is not kept.

Genes (8): CKMT1A, GFAP, GLUD1, LMNA, NONO, NSMCE1, SFPQ, SLC25A6
Column: biomolecules-12-01391.nxml--Gene
Caption: specific interaction with DNAJA1. A full list of identified proteins can be found in **Table 5**  Proteins identified in pull-down assaySLC25A6SFPQGFAPLMNANONOGLUD1NSMCE1CKMT1A

Paper: PMC9599757
